Gene lists read by software from the paper's tables and supplementary files (Rummagene). Names were converted to human gene symbols, whatever the organism studied; row order is not kept.

Genes (11): CCL2 CXCL10 IL13 IL15 IL2 IL4 IL6 IL6R IL9 TNF VEGFA
Column: pone.0324365.s001.docx-0-Cytokine_pg_ml

Paper: PMC12331062
